Paper: PMC8878135
Source: Rummagene, which extracts columns of genes from supplementary tables. Genes are given as human symbols even where the study used another organism, and not in the table's order.

Column: pharmaceutics-14-00423.nxml--TLR
Caption: currently being investigated as adjuvants for vaccines against various infections. These are enumerated in **Table 1**  TLR adjuvants in clinical developmentTLR2TLR3TLR4TLR5TLR7/8TLR9
Genes (5): TLR2, TLR3, TLR4, TLR5, TLR9
